Paper: PMC12824609
Source: Rummagene, which extracts columns of genes from supplementary tables. Genes are given as human symbols even where the study used another organism, and not in the table's order.

Column: BLOOD_BLD-2024-025886-mmc2.xlsx-Folha1-Unnamed_6
Genes (6): EZH2, PHF6, WT1, ASXL1, BCOR, U2AF1
